Gene lists read by software from the paper's tables and supplementary files (Rummagene). Names were converted to human gene symbols, whatever the organism studied; row order is not kept.

Genes (2196): ITGB5, HNRNPF, H4C8, H3C12, TMEM50A, GMEB1, NECTIN3, ST7, CAMK2G, SLC9A7, TMIGD3, PRDX6, ARHGAP18, SKA1, LTF, TCTA, DHCR24, SP100, WLS, COX4I1, POLH, FAM43A, MPO, EPAS1, MME, CHST8, RPL30, KCNN3, SPDYC, ARHGEF35, SLC25A44, NR3C2, IL15RA, HPSE, TRIM21, MS4A14, CDC42EP3, SPATC1, GINS4, WDR76, ZG16B, CEACAM1, H1-6, BCL11B, ZNF607, ZNF85, HBD, PNMA1, MRPS25, UXT, PEAR1, RUBCN, MTCH2, GMPR, YIPF5, RSPRY1, ZNF814, ZNF84, SELENOS, MTPN, OAS1, RGS16, CDT1, GOT1, DUSP18, DERL1, EXOSC6, INAVA, AZU1, ESAM, OASL, CD28, BEX3, DTL, LILRA6, RORA, SERPING1, ATP8B4, CASK, RNF19B, ACOT7, SULT1C4, PLEKHB2, FOXO1, ZNF226, SEL1L3, CCL2, TTC28, UGT3A2, NEDD9, CS, LGALSL, OSGIN2, DYRK2, ERLEC1, IFIT5, XRCC2, MAIP1, DDX52, DTX3L, SELP, NFIL3, ZNF846, LRPAP1, TTC39C, SEC14L5, RTP4, PRDM7, GARS1, CBR1, TRAM2, ARHGEF4, LRIG2, P2RY2, GATA2, SEC23B, CYP27A1, CYP1A1, PRELID3B, WDR49, MRPL52, DOK3, NEK2, RCHY1, TICRR, SCP2, ZDHHC1, NT5E, ZRSR2, ACKR1, L3MBTL3, ALAS1, ZNF419, NRCAM, JPH4, ALPK3, NACA, SLC4A7, YARS1, CLMB, ARHGEF5, E2F1, CCDC28A, CTSV, ABCG1, XYLT1, SPATS2L, MX1, VDAC2, SPRED1, ITGB8, EGLN2, CREB3L1, HTRA3, NOD2, TLR7, RPS26, SPECC1, FBXO42, IL12A, CAMP, ZNF576, PKHD1L1, HMGB2, HADHB, GPR15, DGKB, MAGED2, PHLPP2, ZNF215, HLA-E, POLR1E, SAMD9, F13A1, RHOBTB1, NMI, LAMP5, CD44, COL19A1, OXCT2, WDFY1, RBMX2, EEF2K, LYRM7, PGAP2, GAS2L1, VCP, KLF6, H2AC11, SCN5A, LCP1, ASF1B, BTN3A1, MAGED1, PARP14, FLCN, TCP11L2, RPL13A, SMARCA2, GDF11, NUSAP1, H4C14, GSTZ1, TMEM98, ATOX1, TMEM40, RACGAP1, SERPINE1, ABCA13, SLC39A3, FANCI, WDR75, BPI, IP6K1, RPL27A, MKRN1, HBA1, TRIM22, TWIST2, UQCC6, PAIP2B, CHAC2, TRAF5, MAN2A2, PDCD1LG2, CASP10, RFX2, PSMD2, UPF3A, QDPR, ELOB, SCPEP1, MZB1, NOMO1, IL5RA, ZWINT, ARFGEF3, FIGNL2, TTC9, IGFLR1, PGM1, SMPD3, LAMTOR2, TMEM139, TSPAN4, LIME1, PLAU, CXCR4, RDH11, IFI44, UBE2T, FAM209B, PLAUR, STT3A, C5orf47, NOG, LYRM9, TCN1, ZC3H12A, MAP3K4, CAPN2, APOBEC3G, STBD1, NSMCE1, COPS9, PILRA, KIF20A, ZNF891, PCED1A, DYNC1I1, ATF7, ITPR1, PCCB, CLIC4, SMKR1, PROSER2, KRT18, EPB41L5, ITGA2B, PSAT1, ZNF383, RPS4X, TCTN1, TKTL1, EPHX1, LANCL3, RIMOC1, CCNA2, C1GALT1, NRTN, EXOSC2, ZBTB10, NBPF26, FBXO6, SLC45A3, ABCC1, IL11RA, BBS9, IFITM3, ZNF614, ATP5F1A, CFAP161, OAS3, CXCR2, ARL10, DDX60, VNN1, ABTB3, PCYOX1L, GPD2, NINJ1, DCAF10, OLFM4, DUSP5, RNF144A, IFI44L, AIG1, IFIT3, PLEKHO1, CUL1, RRAGA, CRISP3, FKBP5, PCNX1, CALM1, AKIRIN2, PSMD14, DERA, GCM1, TMEM17, ZNF540, MRPL49, CSGALNACT1, ORC1, FAM8A1, TLR5, NT5DC2, TCEAL9, DHX58, CKS1B, HSH2D, PDLIM1, RASGRP1, ELF1, CLU, C19orf38, NBPF14, ZNFX1, FANCA, SEMA4G, SPACA3, VEGFC, H2BC9, KCP, MTERF2, RFC4, PPP1R17, CDC14A, CEP55, TAS2R4, APOLD1, DHRS4L2, LEPROT, ATF7IP2, CCNE1, BACH2, HPCAL1, ZNF302, KCTD14, CCL8, DERL3, NAPSA, PAX3, CHEK1, EPSTI1, NEU1, CC2D2A, CLEC10A, EIPR1, USP44, CFAP36, CHCHD6, GRAMD1B, CHST15, MMRN1, ABHD10, MYEF2, APOBEC3F, PRPS2, PARM1, CNNM3, ADIPOR2, SPCS2, PSTPIP2, KAZN, DIP2C, ZFAND5, NSF, SH3GL3, LST1, SNN, YIPF6, MICU3, PRKAR2B, FOXM1, SSR1, PIAS1, DENND2C, ATP2C2, GMNN, AXIN2, FAM117B, ARL8B, HES4, FRMD3, SPC24, CRYBB1, RGL1, RPL22, CD163, RPS9, ZCCHC2, NT5C3A, EAF1, CDK14, POLQ, SLC38A11, STOM, SHMT1, ENTR1, DNAJC21, HTATIP2, TPCN1, MYLK, ZKSCAN7, RPL5, THG1L, NNMT, TNFRSF9, C1orf54, EDAR, MAP2K6, INKA1, CNP, ADAM17, SLA2, ZNF708, KHDRBS1, TPT1, RFTN1, RPL12, MAD2L1BP, CEACAM8, CHPF, IGLL5, ACOT1, EMC4, PPAN, PAX5, TIGD3, NCOA7, FBXL13, RPL36, XPNPEP1, AK5, RAB1A, TSPAN9, CENPA, SCO1, PLXNB3, STRBP, LIPC, CCDC9B, UNC50, TES, FOXK1, AGRN, IL18R1, LAP3, GZMB, BAMBI, CIITA, KLRB1, FBXO16, CERCAM, TAS2R14, H2BC12L, MRPL24, ZBTB25, SULT2B1, ACTMAP, IRF2, DYTN, ZNF836, CEP97, CERK, DNAJC13, GNS, WDR27, AIFM1, COPA, YWHAE, PTCRA, HMGB3, RNASE3, ANXA8L1, CTSG, ZDBF2, PIK3AP1, MTUS1, FOXC1, AIRE, IPO5, MOV10, IFI27, ERICH3, COX19, CASTOR1, NRN1, SYNE2, ENDOD1, CD300A, ANAPC13, NUP88, MPIG6B, USP53, BCL2, CCDC183, ARF4, CADM1, TPST1, SH2D5, PIP4P2, MAF, NKAP, TPPP3, SPEF2, GSDMC, MANSC1, TAGLN, COPB2, QNG1, SAPCD2, C12orf76, GGH, CTTNBP2, ALOX15, ERG, TSHZ1, CACNA1E, SYTL3, CA2, TMSB10, TEKT2, PFDN5, FAM107A, APOBEC3B, ZNF829, SLC25A4, IDH2, NBN, HOOK1, TAS2R20, MCHR1, ZBTB16, RWDD1, GBP6, LUC7L, MKI67, HTR2A, DSN1, LHFPL2, RNASEH2B, PARP11, CDC45, SLC22A16, ACTN1, C21orf58, GP1BA, BUB1B, RPS3A, TMEM158, SLC35A4, HSPA1B, GUCY1A1, MCF2L, C6orf89, EEF1B2, ITFG1, CEBPZOS, TOP2A, TNS1, VAMP1, ZNF543, AURKB, ZNF571, RPL27, ZNF121, GLB1, GBP3, MGLL, INPP4B, AKAP12, SRP54, BATF3, ANKRD33B, ITGA1, WNT5B, DYNC2I2, RFFL, TBC1D10A, GFI1B, DEFB1, TIPIN, ANKRD55, FBH1, PTX3, MS4A2, AFG2B, GPR162, ZFP3, ZNHIT6, ZNF594, LFNG, ZNF626, LSM8, MCM3, MTHFD2, NKIRAS2, TBC1D2, SMARCC1, LEF1, TUBA4B, C3orf52, TNFAIP3, ITGA7, UBXN11, NCAPD2, ELOVL3, PLPP3, PDF, CLTCL1, FBXO5, SIN3A, NUB1, FBXO34, ZNF283, RBM11, STIM1, LY6G5C, MICOS13, PNKD, PRR16, IGF1, HERPUD1, ACOX1, AMHR2, ZNF229, A1BG, ANKRD45, SESTD1, RPS11, LIPA, PLPBP, LIN52, RPGR, AHRR, APOBEC3A, TRIM6, MYO10, ZBTB24, HEMK2, PIMREG, TRIM25, DMAC1, HIF1A, MPL, HPN, CIRBP, TDRD3, NANS, VPS50, AP5B1, GCC1, ARHGAP10, CHAC1, PMEL, DOCK10, ZNF790, TRIO, RUMY4, DRAXIN, ATG4A, IFI6, TNNI2, ACACB, GP6, ARHGAP35, PRC1, PTPRN2, RPS5, RPL38, ZNF608, UBE2C, INPP5J, EGFL7, PLSCR1, B4GALT4, TCF19, MAPK14, ATP1B3, ARMC3, CD38, PIK3R5, REEP4, PTPRS, ZBTB14, HJURP, TOMM20, IGF2BP3, JUP, PARP6, GPALPP1, GNPDA1, CCND1, TSLP, HNMT, PTGS1, BCAS4, TBC1D4, SDK2, KLHL3, ZFP14, ROPN1L, INTS14, PRUNE1, MFSD11, MAP9, WSB1, ZNF227, PHKA1, CDCA5, KLHL8, ILDR2, HSP90B1, VAMP8, ZFYVE9, CDHR3, RNF24, NAA38, MCM7, PATJ, FGFR2, ANKLE1, EP400, ZSWIM3, ZNF510, MTMR1, RPL35, ASB8, RTN1, MEGF9, GTSE1, WDR62, TUBA4A, IL1R1, AIM2, UGT2B28, DEFA1B, CREB5, MSRB3, MICB, SLC71A2, SMOX, FNBP1, IL7R, CARD6, IRF7, CCNY, ITGA6, STARD9, TMEM39B, MT1E, CYSTM1, CYSLTR1, NET1, ANXA10, SMG6, FAM124A, PSMG4, SLCO4A1, ZGPAT, ST8SIA1, XPNPEP3, SNX27, GORASP2, PSME3IP1, RPLP2, MAP1A, PLK2, EME1, OR6V1, MTR, DDN, RGS19, CABLES1, MXD1, SQLE, OXTR, SEPTIN2, KAT6B, IK, GRN, TGFB1I1, KIAA1958, TMEM60, FGFR4, MICAL3, NSG2, CLDN18, DBN1, GP9, GOT2, ANXA7, KLHL42, CFLAR, FASTKD5, BTN3A3, TUFT1, EIF3E, RPP21, TRIM74, MAP3K15, TNFSF10, IFT38, MCM4, UBL4A, SCFD2, RPS12, LIPM, MYDGF, STON2, GBP5, POU2AF1, KIF18B, ZNF568, CNGA4, NCAPH, SLC9A8, TARBP1, ACRBP, H2BC11, PIK3C2B, TROAP, ASCC1, RIN2, NBPF19, COL9A3, KDM2B, HARBI1, GPR137B, CORO7, GAS6, RABL6, MCFD2, NEXN, GADD45G, APOBEC3C, C1orf226, SCN1B, NBPF10, POLDIP2, CDRT4, TPP1, CALU, IL23A, GPR82, ZMAT1, TRAPPC2B, TERT, SRARP, KCNE1, TAL1, TEDC2, CTSA, CMAS, CMTR1, TMEM38A, PDIA4, USP12, CCR1, MMD, BTN2A2, SLC12A8, ARHGAP15, CYP7A1, ALOX15B, NOS1AP, CYP4F3, PTPN3, SPRED2, C19orf53, PADI4, TYMS, TBL2, ASS1, CPQ, CCND3, SLC1A4, MYD88, PERP, PPM1F, STX8, ORC6, CMTM5, PARP2, TMEM123, MELK, FRA10AC1, SLC27A2, SLBP, SELL, TXNDC2, GCH1, ABLIM3, CCNF, PSMB5, SRPRA, ETFB, LDAF1, OSBPL6, CIAO1, ELOVL7, TRIP13, MXRA8, SLC1A3, OLR1, RPS6KA5, NEURL3, STMN1, AARS1, CD8B, DOC2B, CRYM, PHF11, UVRAG, LAMC1, ABCC3, RPL35A, RPS23, RALA, MRPL11, TMED2, CAVIN2, CWF19L2, GARRE1, RNF115, FAU, CDKN3, RPS20, GPT2, CDC25C, IGF2BP2, SERPINB10, PLAAT1, NAP1L4, EPB41L2, VDAC1, CDK2, DCST1, CENPF, YWHAQ, SYT5, DNLZ, JCHAIN, TNS3, MAN1C1, SESN3, MS4A3, PTPN7, APOBEC3H, DZIP1L, CYP2U1, MGA, MALT1, CD1C, ALOX12, PDIA6, MICU1, VPS26C, SACK1D, CD14, ARHGEF9, MLLT3, KIAA0319L, RPL15, CNN1, GPNMB, FDFT1, RMI2, KRT74, ALG13, CYTIP, RIPOR2, AKAP19, NPIPB13, TTC24, PCSK6, TAF4, MARCHF5, RPAIN, ARID3B, SPTLC2, FCGR3A, MTSS1, SCNN1B, RPL4, SHISA5, RMC1, SMARCD3, C4BPA, PSMC2, SLC39A9, ZNF860, DENND11, RIGI, EXO1, JMY, ABCB9, FKBP11, UBASH3B, ICMT, RNASE2, IFI35, CYCS, TLR2, UCHL1, SLC24A4, TBK1, TPST2, EDEM2, RBM14-RBM4, RPL11, TSHR, TARS1, ADAR, ABI1, AMIGO2, DDO, RHBDL3, CLP1, ARHGAP6, GID4, CNKSR1, RPS14, JUN, FSTL1, STAT3, RPS7, PLIN5, KPNA6, PTPRH, GART, ZSCAN23, SLC67A1, TTC7B, ZNF582, LGALS3BP, CTTN, AUTS2, OAS2, EYA2, CLRN1, AKT3, CACNA2D3, MLNR, BCL2L15, CASP1, ZNF141, KIAA0040, SEMA6B, EGR1, H2AC19, CHST1, F2R, ARG2, CLEC7A, MCM6, PRPSAP1, ZFP90, CRIP1, DEGS1, TOR3A, CDC42EP4, SCN2B, MLC1, ULK4, SAP30, TRIM69, CHML, PDE2A, HGF, MMP8, RAB19, GNAS, ZFP30, WASF1, AFG2A, SRBD1, TMEM255A, TNRC6C, BNIPL, FAP, LRRC37A3, MUL1, INPP5B, MAD2L1, STXBP4, SLC35B1, SNX1, KIF11, RSAD2, EZH2, SRGAP2B, MRPL44, XKR3, MACIR, CENPU, PTTG1, ACTR3B, CD3D, NSA2, XAF1, GSG1L, SULT1A1, PEPD, ISOC1, DHRS7B, DNAJB11, ELMO2, PREB, ABHD4, FLNB, AMIGO1, TRIM55, H2BC6, GPR27, TRAT1, TOB1, TMIE, LYPD5, OTOF, RPL19, FLT1, NIFK, FHL2, RSU1, LAPTM4B, MTLN, MRAP2, ARHGEF7, DGKE, DOCK9, POGLUT3, NATD1, ZNF254, PFKM, TUBB1, PPA1, TRIM14, SLC44A1, ZNF285, BLVRA, LMO7, GINS1, MINDY1, TMEM144, PRTFDC1, FCER1A, RPAP3, GPR150, STEAP4, SAMD9L, SRGAP2, NDST1, EPHA4, TOR1A, ZBTB46, CPNE3, CACNG8, RPL7, NES, B4GALT5, ANK3, NMRK1, ZNF831, RPL3, CASS4, CATSPER1, NT5M, ANXA2R, TMEM54, RNF208, SLC8A3, CLDN5, HIVEP2, NPL, ESPL1, ASPRV1, RP9, CCDC141, ELANE, H3C8, PTPRE, SPOCD1, RNF135, ASPM, COA8, RD3L, PTPRN, OR52B4, NTNG2, TRIM40, TBPL1, KLHL12, FBXO39, ITK, CREM, CHIT1, P2RX1, CKS2, RPS25, ABCA1, TSLIG3B, NDUFA11, TSC22D1, PML, SPC25, PNPT1, FAF2, INSC, CNKSR2, DSCC1, DNAH10, PLEKHS1, ATP6V1H, YLPM1, FBL, TAAR1, MPHOSPH8, CXCL11, ZWILCH, ICA1L, KIFC1, NDC80, SLC35E1, ENPP6, IKZF2, PPP1R11, MITF, DNAJC9, STOML2, PYCR1, GBP2, PGRMC1, RPS27, CD274, TENT5C, SCAI, CHST13, AP1M2, CDR2L, DAP, CNPY4, PTCH1, C16orf54, CASP9, FLT3LG, EPPK1, ZNF32, ZSWIM7, VWA7, NDUFAF2, NDUFS2, SMTNL1, KLHDC8B, VSIG10, SLC2A14, FCRL5, CENPN, DDX60L, CHD6, HEXB, TOMM34, RGS6, ING5, USP18, ZNF439, KEL, ANKRD2, RWDD2B, CPNE4, CSGALNACT2, OXNAD1, H2AC6, RPL21, FAAP24, FADS1, SMS, EIF4A3, DAB2, BOD1, TPD52, SETD6, CDS2, MAPK13, NAPA, TTC39B, C1orf198, UBQLNL, DNMBP, MGAM2, SAE1, TMEM230, ICE2, PDE8A, PIWIL4, DHRS9, SLAMF7, ZBP1, TIMELESS, MCUR1, CTDSPL, SMG7, LDLRAD4, NUF2, CENPM, TRIT1, KCNK5, ITGB4, CD164, CTNS, TBC1D7, GDE1, NFE2L2, NAP1L1, ATL1, ZFHX3, NDUFAF1, LTO1, RPL23, LRPPRC, CHP1, CCL25, MXD3, LRRN3, VKORC1L1, ADAMTS5, RPLP0, KIF4A, ACO1, MICAL2, ACSF2, MEST, STAT1, CD52, SLC35F2, MYBL2, CEP19, ETV7, EML5, C2orf42, ZBTB32, UBE2L6, EIF4B, RRM2, RGMA, TESK2, KCNC4, APLP2, WASHC5, DEFA4, CD53, GMPPB, PARD3, IP6K2, FBXL5, WASHC2C, SIGLEC1, BIRC5, CDCA7, NDRG3, BHLHA15, TEX2, TPM1, ANKRD34B, SMIM3, HERC6, TNFSF4, MASTL, SCARB2, PAPSS1, ATRN, PSME3, MEDAG, CMKLR2, NFKBIA, RPS18, TMCC3, LGMN, PIP4K2C, CRKL, TMEM140, ZNF354C, CDC14B, RFC5, VIL1, CALHM5, FH, P2RY10, PSMD1, BIK, IFIH1, FNBP4, TNFSF14, TMED4, UNG, RBM26, ADAT2, PGA4, BRD1, SPSB4, CATSPERB, ITM2C, E2F8, CDCA2, ZNF684, PIK3R1, CAV1, SIPA1L2, NCSTN, SLC9B1, HMGN4, PCNA, ZNF572, AURKA, CCNB1, TM7SF3, GINS2, NAF1, IRAK2, SERINC3, RRM1, INHBA, RPS8, RPS16, HSD17B13, ERP44, CCDC136, CKLF-CMTM1, BEND7, ZNF398, LIPH, PRF1, HFE, OLAH, ITGA9, MFSD2A, TTC38, AMOT, H3C10, KCTD7, ZNF41, SAMD14, LATS2, RHBG, PDCD4, MTFR2, RFX7, DMAC2, PLOD2, FAAH, GRK5, PLB1, TCN2, TOMM7, YBEY, XPA, TNFRSF17, VPS39, REM2, NUP43, SLC16A14, ANLN, ATP6V0A2, PRR11, CDKN1A, GINS3, HMMR, HAVCR2, GPRASP1, RPS29, DUSP16, DLGAP5, TREML1, PID1, GBP1, ATP6V1B2, TXNDC11, NIPA2, DEPDC1B, ZNF253, BATF2, URI1, TMEM45A, SLC22A1, C12orf75, CD5L, IL24, NBEA, ZNF70, PLXDC2, RNASE1, FCAR, DYNC2I1, RAB2B, ALMS1, SEC11C, RPS2, STAT2, OIP5, IDH1, NKAIN1, BSND, POLDIP3, MAOB, RNASEK, PIM2, PLAAT3, SH3TC2, ZNF248, SDHAF4, SPATS2, PNMA6A, SUN1, PLEK, ADA, CDCA8, PHGDH, EHD3, NFYC, ZNF780B, ZNF561, ZNF264, PRKAB1, RPL10, TAP2, POLE4, CSNK2A3, MARS1, C17orf67, PSMD5, SPARC, RPS6, ALG8, KCNJ15, PELO, TXNL4B, ZXDA, AFF3, TIMM10, ZNF813, RUMY3, KIAA1614, EPDR1, UBE2G1, S100A7, TPPP, FAM135A, PIGS, WNK1, ZNF10, RPL13, EPOR, BAAT, CD244, ZNF662, TOP2B, DIPK1A, SLC35A2, KCTD10, SUPT3H, XIRP2, MYO1D, LAMP2, PATL1, RPL14, CAPN13, SLC22A15, RPL8, KIAA1328, CYTH4, CCRL2, LY6E, IRF4, MYCT1, E2F7, LEP, MORN3, GPR84, TJP1, KIF2C, TACSTD2, POLD4, SFPQ, PKMYT1, SLC60A2, RAD51, KLHL14, F2RL3, KSR1, ABITRAM, VDAC3, SLC6A12, RIPK2, UGT2B11, ANXA4, CEP63, HERC5, ATP5F1B, ZNF354B, H2BC5, MRPL20, PDCD2, DEFA1, BRCA1, TSPAN14, BMAL2, THOC1, CLSPN, ITPRIP, MT1F, AAK1, RPL10A, FCGR3B, OLA1, BTG3, PLD1, BCL6, CARS1, RAF1, CAV2, CA12, FEN1, ZNF609, KIFAP3, NWD1, ETS1, PFDN1, FSTL4, PHACTR1, ARHGAP11A, ANKAR, CCNQ, PJVK, MDK, SLC39A11, ZBTB43, CHAF1B, PIGV, GADD45B, DEDD, KRT1, ZC3H8, OGFOD1, SNX20, QPCT, CDCA3, DYNC1H1, RBP4, ACCSL, DCTN5, STK38, ZNF185, ZSCAN2, RPL29, LIMS1, FIGN, DEPDC1, GLT8D1, MPRIP, DHCR7, VANGL1, ZNF548, ETFA, ADCY4, LY6G6C, VWF, MCM2, BEX2, KCNK3, SLC39A10, DHFR, APOL1, GRB14, SLC2A5, RPN2, KCNV1, PDGFRB, CIT, SLC26A8, H2BC21, PHF14, FIG4, BUB1, TNFAIP6, DPH5, SP140, SPATA46, TG, PTPRK, C12orf57, KIR2DS4, STRAP, RBM28, EPHB2, ETFDH, RRAGD, TRAM1, TC2N, ZNF749, TOR1B, MTRES1, UAP1, RPL6, TAF12, FLT3, DRC2, OR2B6, KDELR2, RCAN3, EEF1A1, KIR2DL4, MCU, PAICS, PITPNC1, TNFRSF13B, STIM2, ZNF605, RPS21, KLHL34, NKD1, NDUFC2-KCTD14, MYO18A, KLHL36, CRISP2, CCNA1, FAR2, SLC8B1, MTF1, CCNB2, ZNF566, KIF23, DIS3L2, TMEM185A, RAD51AP1, BTLA, CREG1, PLXNA4, NMT2, PDIA5, TUBG1, TMEM52B, TRAFD1, ZNF506, DZIP3, FOSL1, TRPC4AP, PTGR1, RPS19, SORCS2, MYLIP, GLDN, MFN2, RASA4, CREBL2, MAP1LC3B2, GALM, CLEC5A, DDOST, PCOLCE2, CHRFAM7A, SPNS1, SPAG5, MND1, WDR33, MEIS1, IFI16, ACADM, LETM2, GCFC2, FAH, PLK1, REXO5, PCGF3, GTF3C6, MLYCD, ALG2, ZNF606, C5orf63, GALNT14, MSANTD2, PLIN2, HRH4, ATP9A, SLC17A5, MDN1, APOL6, TMEM106C, PLOD1, AZIN2, SENP2, CORO2A, KLHDC8A, CCDC51, ENPP3, BCL2L14, HAUS7, TNK1, TP73, ZNF91, IMPA2, MCTP2, DDX42, ENHO, HNRNPLL, VEPH1, CRISPLD2, FAM47E-STBD1, TRIB3, RUFY1, BANK1, LOXHD1, SLC16A10, ALDH1A2, PRDX4, CAMK4, RBCK1, LTBP1, ADORA2B, ELL2, ACOXL, CHIC2, SEPTIN4, GPC6, ADAMTS14, SLC48A1, NOL11, ABRAXAS1, TIFA, RASGRF2, SHISAL2A, SMIM5, TBC1D20, MARCKS, SLC35D3, FUOM, ZNF649, TMEM18, SERPINE2, MR1, CHRD, RHOH, GORASP1, SLC15A4, RPL37A, FAM89B, TMX2, FBXO25, IST1, MRPL10, MRPL37, SLA, LRRC59, FAM234A, SYT17, THOC5, PLBD1, TNPO3, DUSP3, ARF1, ZNF382, IFI27L1, TARS3, AHNAK, LMAN1, DPAGT1, PCBD2, DHTKD1, NDUFB2, ZNF396, BEX1, IFT54, PARP12, NSUN6, ZNF26, SCD, IL15, USP39, ARMCX3, MIXL1, ZNF431, ELK4, CEP290, ESYT2, FABP2, ZNF174, TNNT3, BECN1, RPL18, FCRL1, PURA, CASP7, PRRG4, PTP4A3, H3-5, KCNS3, RAB31, MRAS, MX2, TRIM38, FAM111B, GBP4, KIFC3, RPSA, MTCL2, SH3YL1, SERPINF1, SLC24A1, ESCO2, B4GALT2, NTSR1, AXL, PCDH9, RUMY2, TMEM141, PIF1, MAP7, EIF2AK2, ARRB1, SPPL3, KLHDC7B, KCTD21, ZNF675, CA6, SLC4A11, DCAF16, FHL1, LSM6, OSBPL9, PRKCB, AK4, XKRX, H2BC8, H2BC17, TTK, RPL18A, ARHGAP23, CYREN, STK32C, PSMD11, CXCL10, ISG20L2, CDC20, PBK, TPM3, CHMP5, TSLIG3A, NDUFAF3, UPB1, GLDC, SAMD12, ZFP28, SLC27A5, SLC3A2, MCMBP, SRPRB, SPART, CHIC1, C12orf42, ARL14EP, MT2A, BORCS8, PLAAT2, ZNF528, PRTN3, TTC12, TRAIP, MRTFB, TPX2, CEP72, LYSMD2, HOXA1, CKAP2L, ZNF525, MCM10, PPP4R3A, CDA, GCNT4, IGDCC4, TARM1, HMOX1, RUMY1, GPR34, PSMB9, SIK2, PLD6, BRD9, KCND1, EPB41, CRACD, PHF10, ZNF480, GLMP, PIR, GLE1, RPH3A, MYL9, CTNNA1, MAOA, TRIM5, TAP1, MET, REC8, FNTB, IL1RN, ZNF554, TM9SF4, CEACAM6, ACVR2B, TMCC1, GLA, EBF1, MYZAP, ZNF793, ZNF233, ZNF737, RPS3, RAB20, TMEM11, SIGLECL1, SLC26A6, CD24, ZNF33B, ZNF529, UBN1, CELSR2, HMBS, AKAP11, CSF1, ZNF235, GSTO2, KIAA0319, CENPW, CA5B, CDK1, USP3, GTPBP2, RFC2, ADAM9, TXNDC5, SPG7, PTPN13, MYL6, RPLP1, PNPLA1, ADAM23, IGSF9B, RNF185, PCYT1B, VSIG10L, ZNF154, BRCA2, WDR70, IQGAP3, SLC4A1AP, INSL3, PTMA, MSI2, LIFR, TNFSF8, EEF1D, DEFA3, NKX3-1, MTARC1, CEP95, ZNF736, TK1, HASPIN, REPS1, CCL3L1, ACOT9, AZI2, EIF2B2, RPL32, CDC6, NBPF20, SERHL2, LIF, RAD54L, B4GALT1, ZNF577, PLK4, RPL24, C5, WDR89, TBXA2R, XBP1, SUCNR1, ZMYND11, LCN2, NDUFAF7, STMN3, PTK2, CNOT9, FXYD2, SNED1, CAPN8, OSBPL1A, GPRC5D, TDRD7, POC1A, YWHAH, EMP1, ELP2, EGF, CMPK2, DESI1, ISG15, TPM4, ACOT4, CCDC191, MED8, YBX1, KPNA2, ARSB, RPL9, CYP1B1, ARCN1, RPS24, JADE1, WIPI1, FBXO9, FUT4, TUT4, PATL2, RASSF5, AIF1, LDLR, CCDC142, KRT79, CYSLTR2, RPS27A, DENND4A, SHCBP1, MAPKAPK5, DAPP1, SDC1, DCUN1D3, ATF3, SLC37A3, PCSK9, ACAD8, TOX4, NCAPG, HSPA1A, CDC25A, ZNF570, IFIT2, IFIT1, HESX1, TENT5A, BMP6, TRABD2A, ANXA5, ABCC2, ERLIN1, PCLAF, ABCD2, PARP9, GUCY1B1, H2BC12, PRRT4, FGFR1, KIF5C, RAB38
Column: Table_3.xlsx-Supp_3-DEGs
Caption: genes were identified as differentially expressed genes considering Benjamini-Hochberg adjusted p-value < 0.05 ( **Supplementary Table 3**)  List of differentially expressed genes between COVID-19 and healthy subjects  Click here for additional data file

Genes (326): HID1, SLC35E4, ACOT7, GINS1, CDCA7L, KIF4A, CADM1, CDCA3, ANKLE1, POLQ, GPRC5D, LAMA5, SPATS2, PHKA1, CDC25C, POLR3G, DDN, JUN, SLC2A5, KIF11, COL4A4, SLC1A4, CEND1, AMOTL1, MAD2L1, NUF2, ESPL1, SPAG5, SPSB1, PBK, MYBL2, B4GALT2, PIF1, PDIA5, IRF4, DNAJB11, FANCI, SACK1D, MANF, PCLAF, CENPA, RGS16, CGN, MYO1D, CCNB2, ELL2, XBP1, BUB1B, RNFT2, SMC2, E2F7, SHCBP1, DSCC1, EXO1, ADAT3, CDK1, ZKSCAN7, SEL1L3, SKA1, PROB1, ALDH1L2, CCNE1, LAMC1, MCM10, POC1A, TXNDC11, MCM2, FBN1, RIPOR3, SAPCD2, FABP5, TCF19, PSAT1, CIP2A, HASPIN, SLC16A1, KIFC1, BFSP2, BMP8B, KCNA2, NETO2, JCHAIN, UHRF1, TONSL, MYDGF, HPDL, BLM, CLPTM1L, KLHL14, NUGGC, CAV1, LMNB2, ZNF215, FOXM1, AURKB, FEN1, LRRC59, NT5DC2, CENPO, PPIB, EME1, RAPGEF5, CENPF, HYOU1, ASPM, LOC102724971, RNASEH2A, CCDC150, RRM1, TSHR, RAD51, E2F8, ENTPD7, SLC4A11, BCAR3, MGAT3, KCNN3, E2F1, CLPB, TP73, PDIA4, CENPE, IFI27L1, PHGDH, MKI67, P4HB, SLCO5A1, PNOC, SDC1, CDT1, FAM90A1, RAD54L, ZBTB32, TTK, QPCTL, GALR2, GAS6, GGH, ALG14, DEPDC1, ISOC2, SCD, MET, NET1, ABCB9, PLA2G2D, MCM6, SEC11C, CDC25A, NEK2, OIP5, ADCY3, MACC1, ARHGAP11A, CDCA2, POPDC1, WDR62, GPT2, FA2H, PMM2, NME1-NME2, TNFRSF17, CDCA8, POLE, ORC1, CHEK1, CALR, CPNE5, RUMY2, PKMYT1, TRIP13, RACGAP1, OXCT2, TPX2, IGF1, CD320, PRC1, GLDC, PTTG1, SLC27A2, TYMS, TNFRSF13B, PDIA6, FKBP11, SHMT1, TRAIP, SLCO4A1, SLC17A9, CLSPN, SLC35F2, CD38, GTSE1, POU2AF1, B9D1, XRCC2, ZWINT, CEP55, SMTN, UAP1, PLK4, LMAN1, RAD51AP1, BUB1, CHAC2, DHCR24, CCR10, NAV1, NME1, ILDR1, TIMELESS, CIT, TICRR, CERS4, MIXL1, CDC20, BHLHE41, ESR1, GPI, CCNA2, SPC24, BIRC5, CHAF1A, ESCO2, WNT5B, NCAPH, CENPM, MCM4, C21orf58, FAM111B, CNKSR1, CALU, CABLES1, SLC25A10, UBE2C, KPNA2, CHPF, PXMP2, CD70, DERL3, TUBG1, PLK1, CDC6, DDR2, SYT1, HELLS, GINS3, MTFR2, ACOXL, DHCR7, RPN2, MOXD1, CDCA5, BMAL2, SND1, DNMT3B, UNC13B, FDXR, DEPDC1B, ADM2, EAF2, RRM2, CDC45, HSP90B1, CDKN2A, FCRL5, DENND5B, KIF18B, GLCCI1, HSPA5, SLC16A14, AUNIP, DHFR, CBX2, HMGB3, WFS1, HJURP, SGO1, CRELD2, TOX2, IGLL5, ITGA8, KIF2C, CDKN2C, SDF2L1, DMC1, TAS1R3, RPS6KA2, CKAP2L, MLEC, TEDC2, HSPG2, MAPK12, STMN1, RECQL4, DIAPH3, PALD1, CENPP, FOXRED1, CENPW, TXNDC5, GINS2, ITM2C, TOP2A, ERCC6L, SRPRA, FANCG, PYCR1, CHAF1B, STT3A, CENPI, TRAM2, MZB1, GINS4, SEC61A1, BHLHA15, NCAPG2, UCHL1, TK1, MYL6B, VCP, KIF20A, GMNN, PIMREG, TROAP, CCNF, PARM1
Column: Table_7.xlsx-Sheet1-black
Caption: modules before and after merging modules. As a result, 11 modules were identified ( **Supplementary Table 7**)  List of genes in each identified module from the analysis of severe and non-severe COVID-19  Click here for additional data file

Paper: PMC9670818 (part 4 of 6)
